Paper: PMC11266888
Source: Rummagene, which extracts columns of genes from supplementary tables. Genes are given as human symbols even where the study used another organism, and not in the table's order.

Column: FSN3-12-4667.nxml-TABLE_4-Strains
Genes (13): BBS9 C12orf57 C2 C3 C4A C5 C6 C7 C9 NUCLEOLIN PLAC8 SUPT20H TBL1XR1
